Source: Rummagene, which extracts columns of genes from supplementary tables. Genes are given as human symbols even where the study used another organism, and not in the table's order.

Genes (5): NDUFB6, NES, FLT3LG, PC, BMP6
Column: 10660_2022_Article_9580.nxml--Construct
Caption: were smaller than the square root of the AVE of those constructs [71]. Table **5**  Discriminant Validity of the ConstructsCIDOIFLIONSPCPVNES

Paper: PMC9287135
